Gene lists read by software from the paper's tables and supplementary files (Rummagene). Names were converted to human gene symbols, whatever the organism studied; row order is not kept.

Genes (9): C3, CXCL1, HMGB1, IL17A, IL6, MMP9, NGF, PCLAF, ROS1
Column: main.nxml-Table_2-Factors

Genes (7): CACNA1H, SCN10A, SCN3A, SCN9A, TRPA1, TRPV1, TRPV4
Column: main.nxml-Table_2-Channels

Paper: PMC11964759
